Paper: PMC9202745
Gene lists read by software from the paper's tables and supplementary files (Rummagene). Names were converted to human gene symbols, whatever the organism studied; row order is not kept.

Column: v1.xml-Table_1-FGF_family
Genes (6): FGF4, FGF7, FGF1, FGF9, FGF11, FGF8
